Paper: PMC10683245
Source: Rummagene, which extracts columns of genes from supplementary tables. Genes are given as human symbols even where the study used another organism, and not in the table's order.

Column: 12870_2023_4608_MOESM1_ESM.docx-0-Number; 12870_2023_4608_MOESM1_ESM.docx-1-Number
Caption: period of twenty-four weeks, and part of the root growth is shown in Fig. S**1**  Additional file 1: Fig. S1. Effect of AMFs inoculation on roots growth of S. miltiorrhiza seedlings after twenty-four weeks transplanting. Table S1. Effect of AMF inoculations on active substances concentrations (mg·g-1 DW). Table S2. Yield of active substances in Salvia miltiorrhiza root (mg DW)
Genes (19): FAU, HTR1E, PSMD1, RPS13, RPS15, RPS16, RPS17, RPS18, RPS19, RPS20, RPS21, RPS23, RPS24, RPS25, RPS26, RPS27, RPS28, RPS29, RPS5
